Paper: PMC12093852
Source: Rummagene, which extracts columns of genes from supplementary tables. Genes are given as human symbols even where the study used another organism, and not in the table's order.

Column: 12964_2025_Article_2231.nxml-Table_2-Receptor
Genes (22): ACKR1, CCR1, CXCR2, CXCR5, CXCR1, ACKR3, CCR2, ACKR2, CCR3, CXCR6, CCR7, XCR1, CCR4, CCR9, CX3CR1, CCR5, CCR6, CCR8, CCR10, ACKR4, CXCR4, CXCR3
